Paper: PMC5858769
Source: Rummagene, which extracts columns of genes from supplementary tables. Genes are given as human symbols even where the study used another organism, and not in the table's order.

Column: pone.0194485.s003.xlsx-nonsynonmous-Symbol
Caption: frameshift SNVs were predicted to have a moderate or high impact on protein function (**S3 Table**)  List of nonsynonymous SNVs.All identified nonsynonymous SNVs are listed in the worksheet labeled “nonsynonymous”, while those included in top 10 up- and down-regulated DEGs are featured on the worksheet labeled “Included in Top10 lists”.(XLSX)  Click here for additional data file
Genes (2155): A2M, A4GALT, AAGAB, ABCA1, ABCA2, ABCA3, ABCA5, ABCA8, ABCA9, ABCB4, ABCC10, ABCC4, ABCD3, ABCD4, ABCF1, ABHD1, ABHD3, ABT1, ABTB2, ACACA, ACD, ACHE, ACKR2, ACOT8, ACOX3, ACSL3, ACSM3, ACVRL1, ADAM28, ADAM33, ADAM8, ADAMDEC1, ADAMTS1, ADAMTS15, ADAMTS16, ADAMTS19, ADAMTS4, ADAMTS7, ADAMTSL2, ADAT1, ADCK1, ADCK5, ADCY10, ADCY3, ADCY7, ADCYAP1R1, ADD3, ADGRA2, ADGRD1, ADK, ADNP, ADNP2, ADPGK, ADRB2, AFG3L2, AGBL1, AGBL2, AGBL5, AGER, AGFG1, AGMO, AGPAT3, AGRN, AHCTF1, AHI1, AHNAK, AK5, AKAP11, AKAP13, AKAP9, AKNA, ALDH1A3, ALDH1L2, ALDH3B1, ALKBH2, ALOX15B, ALOX5, ALPK1, ALPK2, AMDHD1, AMIGO2, AMIGO3, AMZ2, ANAPC1, ANGEL1, ANGEL2, ANGPTL1, ANGPTL6, ANK3, ANKDD1A, ANKIB1, ANKLE1, ANKRD11, ANKRD12, ANKRD24, ANKRD34B, ANKRD42, ANKS1A, ANPEP, ANXA5, AOC2, AP4B1, AP4M1, AP5B1, APOBR, APOLD1, APP, APRT, AQP9, ARAP3, ARF5, ARFIP1, ARG1, ARHGAP15, ARHGAP20, ARHGAP21, ARHGAP28, ARHGAP30, ARHGAP31, ARHGAP32, ARHGAP36, ARHGAP39, ARHGAP45, ARHGEF17, ARHGEF19, ARHGEF4, ARHGEF40, ARID1B, ARID4A, ARID4B, ARL13B, ARMC2, ARMC9, ARMH1, ARMH2, ARMH4, ARRB2, ARSJ, ARVCF, ASB15, ASB18, ASB9, ASCC3, ASIC3, ASMTL, ASPM, ATAD2, ATAD2B, ATAD5, ATAT1, ATE1, ATF5, ATG14, ATG2A, ATG7, ATM, ATN1, ATP10A, ATP10D, ATP13A2, ATP1A4, ATP2C2, ATP5F1A, ATP6AP2, ATP6V1G1, ATP8B4, ATR, ATRX, ATXN10, ATXN7L1, AUTS2, AVIL, AXIN2, B3GNT9, B4GALNT3, BAD, BAG4, BAHCC1, BANK1, BARD1, BASP1, BAZ1A, BAZ1B, BBOF1, BBOX1, BBS12, BCAR3, BCAS1, BDP1, BEGAIN, BEST3, BICRA, BIRC6, BLTP2, BMP1, BMP2K, BMPR1A, BMPR2, BMS1, BMX, BNC2, BOD1L1, BOP1, BORA, BPTF, BRCA1, BRCA2, BRD10, BST1, BTAF1, BTBD16, BTBD2, BTBD7, BTK, C10orf105, C11orf52, C16orf46, C16orf54, C18orf54, C19orf38, C19orf44, C1GALT1, C1QL1, C2CD2, C2orf68, C3, C4BPB, C4orf36, C5AR2, C7, C7orf57, C8G, C9orf43, CA12, CA4, CABCOCO1, CABIN1, CACNA1C, CACNA1G, CACNA1H, CACNA2D2, CACNB3, CACNG1, CAD, CADM1, CADM3, CALCOCO1, CALHM6, CAMK1, CAMKK2, CAMKMT, CAMTA1, CANX, CAPN10, CAPN11, CAPN5, CAPN7, CAPNS1, CARD10, CARD6, CARD8, CARF, CARMIL1, CARMIL2, CARS2, CASK, CASP2, CASP4, CASS4, CBL, CBX4, CBX8, CC2D2A, CCAR2, CCBE1, CCDC102B, CCDC127, CCDC136, CCDC14, CCDC141, CCDC142, CCDC146, CCDC149, CCDC15, CCDC157, CCDC158, CCDC17, CCDC18, CCDC184, CCDC191, CCDC198, CCDC34, CCDC39, CCDC40, CCDC57, CCDC62, CCDC66, CCDC69, CCDC73, CCDC80, CCDC82, CCDC86, CCDC88A, CCHCR1, CCL13, CCN5, CCNA2, CCNJ, CD101, CD109, CD160, CD163, CD1D, CD1E, CD2, CD248, CD276, CD2AP, CD300LB, CD36, CD48, CD5, CD5L, CD69, CD72, CD8B, CD93, CD96, CD99, CDC25A, CDC42BPG, CDC42EP2, CDC7, CDCA2, CDCA4, CDCA5, CDH15, CDH19, CDH24, CDK13, CDK2AP1, CDK5RAP2, CDK6, CDK7, CDNF, CDON, CDT1, CEBPB, CEBPZ, CECR2, CELSR2, CENPE, CENPH, CENPQ, CENPU, CEP128, CEP131, CEP15, CEP152, CEP164, CEP170, CEP170B, CEP290, CEP295, CEP68, CEP78, CEP89, CEP95, CERCAM, CERT1, CFAP126, CFAP210, CFAP263, CFAP410, CFAP418, CFAP53, CFAP73, CFAP96, CFLAR, CGRRF1, CHAF1B, CHCT1, CHD1, CHD1L, CHD2, CHD7, CHD9, CHLSN, CHRDL1, CHRNA6, CHRND, CHTF18, CIP2A, CISD2, CKAP2L, CKAP4, CKAP5, CLASRP, CLCN1, CLDN15, CLEC12A, CLEC14A, CLEC2B, CLEC4E, CLIP1, CLMN, CLOCK, CLSTN2, CLSTN3, CMKLR1, CMTR2, CMYA5, CNOT1, CNOT10, CNOT12, CNOT9, CNST, CNTLN, CNTNAP1, COBLL1, COG3, COG6, COL12A1, COL16A1, COL17A1, COL18A1, COL24A1, COL27A1, COL6A6, COL7A1, COL9A3, COLEC12, COP1, COPA, COPZ2, COQ8B, CORO2A, COX11, CP, CPAMD8, CPAP, CPD, CPED1, CPNE8, CPQ, CPSF3, CPSF7, CPT1A, CPVL, CRLF2, CRLF3, CROCC, CROCC2, CRPPA, CRTC3, CRYBG1, CSAD, CSF2RA, CSF2RB, CSKMT, CSPG4, CSPG5, CSPP1, CTCF, CTSA, CTSD, CTSH, CTSW, CTTNBP2, CUBN, CUL2, CWC22, CXCL12, CYB561D1, CYB5R2, CYBC1, CYP1B1, CYP27C1, CYP2S1, CYSLTR2, CYTH3, CYTIP, D2HGDH, DARS2, DBF4, DCAF15, DCAF17, DCK, DCLRE1A, DCLRE1B, DCP2, DCPS, DDHD1, DDI2, DDIT3, DDN, DDO, DDOST, DDX20, DDX47, DDX50, DDX54, DDX60, DEF6, DENND1C, DENND2C, DENND4C, DEPDC1, DEPDC1B, DEPDC7, DGCR8, DGKD, DGKE, DHCR24, DHX36, DHX40, DHX57, DIAPH3, DIDO1, DIPK1A, DIPK2B, DIS3L, DLC1, DLD, DLEC1, DLG4, DLGAP5, DMAC2, DMTN, DMXL1, DNAAF1, DNAAF2, DNAAF4, DNAH1, DNAI7, DNAJC18, DNAL1, DNPH1, DOCK10, DOK2, DOK3, DOK7, DOP1A, DOP1B, DPH1, DPP4, DPY19L3, DPY19L4, DQX1, DRAM1, DRC10, DRD3, DSP, DTL, DTNB, DTX3L, DUSP1, DUSP10, DUSP4, DVL3, DYNC1I1, DYNC2H1, DYNLT4, DYSF, DZANK1, EARS2, EBAG9, ECE2, ECPAS, EDEM3, EDN3, EEIG2, EFCAB8, EFEMP1, EFHC1, EFS, EGFL8, EGFR, EGR1, EHBP1L1, EIF2AK4, EIF3B, EIF3J, EIF4A2, EIF4ENIF1, EIF4G1, ELF2, ELF3, ELK1, ELK3, ELMOD2, ELOB, ELP1, EMB, EME1, EMILIN2, EML4, EML6, ENDOG, ENDOU, ENGASE, ENPEP, ENPP1, ENPP3, ENPP5, ENTR1, EOGT, EPB41, EPB41L2, EPB41L3, EPG5, EPHB3, EPHX2, EPS15, EPS8, ERAL1, ERAP1, ERBB3, ERCC6L2, ERGIC2, ERMARD, ERN1, ESCO1, ESCO2, ESF1, ESM1, ESPL1, ESYT1, ESYT2, ETS2, EVC2, EVI5, EXD1, EXD3, EXO1, EZH1, F5, F8, FAAH, FAH, FAM110A, FAM111B, FAM114A1, FAM131B, FAM133B, FAM149A, FAM161A, FAM161B, FAM168B, FAM180B, FAM181B, FAM184A, FAM184B, FAM20A, FAM221A, FAM222A, FAM53A, FAN1, FANCD2, FANCI, FANCM, FAR2, FARP1, FARP2, FASN, FASTK, FAT1, FAT4, FBL, FBLN2, FBN3, FBRSL1, FBXO33, FBXO34, FBXO40, FBXO6, FBXO8, FBXW5, FBXW8, FBXW9, FCER1G, FCHO2, FCMR, FEM1B, FEM1C, FERMT3, FGD2, FGD4, FGF2, FGF7, FGG, FGR, FHDC1, FHIP2A, FILIP1L, FIRRM, FJX1, FKBP15, FKTN, FLT3, FMNL2, FMO2, FNIP1, FOCAD, FOLR2, FOXC2, FOXK2, FOXO4, FOXRED1, FOXRED2, FRAS1, FREM1, FREM2, FSD2, FSTL3, FTH1, FTSJ3, FUCA1, FUS, FYB1, FZD2, FZD4, GAA, GALNT16, GAREM1, GAREM2, GAS2L2, GAS2L3, GAS7, GASK1A, GASK1B, GATA2, GBA1, GBP5, GBP6, GCC2, GCGR, GCN1, GCNT7, GDF10, GDPD1, GEN1, GFRA4, GGH, GIGYF2, GIMAP2, GIMAP4, GIMAP7, GIMAP8, GINS2, GJA9, GJC1, GLDN, GLI2, GLI3, GLT1D1, GNB1L, GNB4, GNPTG, GOLGB1, GOLIM4, GOLM1, GOPC, GPAA1, GPATCH1, GPR153, GPR155, GPR161, GPR19, GPR83, GPRASP1, GPSM1, GPT, GRAMD2B, GREB1L, GRWD1, GSDME, GSE1, GTF2F1, GTF3C3, GTSE1, GUCY1B1, GYS1, H1-2, HAAO, HABP4, HACD1, HACD3, HAP1, HAPLN3, HAPSTR1, HASPIN, HAUS1, HAUS6, HCK, HDAC2, HDC, HEATR1, HEBP2, HEG1, HELB, HELLS, HELQ, HELZ2, HENMT1, HEPHL1, HERC6, HGD, HGF, HGFAC, HGH1, HIP1R, HIPK1, HIVEP1, HIVEP3, HJURP, HK1, HLA-DRB1, HLTF, HMCN1, HMCN2, HMGA1, HMGXB4, HMMR, HNRNPLL, HOXA2, HOXA7, HOXB3, HPS3, HPS6, HR, HRC, HRCT1, HS6ST2, HSD17B4, HSD17B7, HSF4, HSP90B1, HSPA14, HSPA1A, HSPA4, HSPB7, HTRA3, HTT, IBTK, ICAM1, ICAM2, ICE1, ID4, IDO2, IER5, IER5L, IFI44, IFI6, IFIH1, IFIT1, IFT54, IFT56, IGFBP3, IGFBP5, IGFLR1, IGSF1, IGSF10, IGSF22, IGSF8, IGSF9, IL10RA, IL15RA, IL17RE, IL21R, IL2RB, IL33, IL33R, IL4R, IL6, IL7R, ILF3, INCA1, INCENP, INF2, INHA, INO80, INPP1, INPP4B, INPP5D, INPP5E, INPP5F, INTS6, INTS8, IPO11, IQCE, IQCJ-SCHIP1, IQGAP2, IQUB, IRAK1, IRF2BP2, IRF5, IRGC, ISLR, ISLR2, ITGA10, ITGA11, ITGA2B, ITGA3, ITGA4, ITGA5, ITGA8, ITGA9, ITGAE, ITGAV, ITGB7, ITIH1, ITIH4, ITPRID2, ITPRIPL2, JADE1, JAG2, JAK3, JAML, JCAD, JHY, JMJD1C, KANK3, KAT2B, KAT6A, KAT6B, KATNBL1, KATNIP, KAZN, KCNC1, KCNC2, KCNIP2, KCNMA1, KCNQ4, KCP, KCTD17, KDM4C, KDM5A, KDM6A, KEL, KIAA0232, KIAA0586, KIAA0825, KIAA1614, KIAA1671, KIF11, KIF13A, KIF13B, KIF14, KIF20A, KIF20B, KIF2A, KIF5A, KIRREL1, KIT, KLF4, KLF5, KLHL29, KLHL41, KLRD1, KMT2C, KMT2D, KMT2E, KNL1, KNTC1, KPNA4, KRABD3, KRTCAP3, KYAT1, L3MBTL1, LAMA2, LAMA3, LAMB1, LAMB3, LAMC3, LATS2, LAYN, LBH, LCA5, LCMT2, LCORL, LCTL, LDAH, LDLR, LDLRAD2, LETM2, LETMD1, LGALS12, LHX6, LIFR, LIG3, LIG4, LIMD2, LIPG, LMAN1, LMAN1L, LMBRD2, LMF2, LMLN, LMO7, LMTK2, LNX1, LONRF1, LPCAT2, LRBA, LRCH4, LRFN4, LRIG2, LRP12, LRP3, LRRC1, LRRC17, LRRC19, LRRC24, LRRC25, LRRC32, LRRC39, LRRC4, LRRC47, LRRC71, LRRC75B, LRRK1, LRRN1, LRRN2, LRRN4CL, LRSAM1, LRWD1, LSP1, LSS, LTB4R, LTBP2, LTBP3, LTBP4, LTBR, LTF, LTN1, LUZP1, LY6G5C, LY86, LY96, LYSMD3, LYST, LZTR1, MAB21L3, MACF1, MACO1, MACROD1, MAMDC2, MAML3, MAMLD1, MAN1A1, MAN1A2, MAN1C1, MAN2A1, MAN2A2, MAN2C1, MANBA, MANSC1, MANSC4, MAP1B, MAP1LC3C, MAP3K12, MAP3K14, MAP3K20, MAP3K4, MAP3K6, MAP4K5, MAP7D3, MAPK8IP1, MAPT, MARK2, MARK4, MARVELD2, MASTL, MATCAP2, MATK, MATN2, MAZ, MBD5, MBOAT1, MBOAT7, MBTPS1, MCC, MCCD1, MCF2L2, MCHR1, MCM3AP, MCM7, MCM8, MCOLN3, MCTP1, MCU, MCUB, MDFI, MDGA1, MDN1, MECOM, MED1, MED23, MED24, MED28, MEF2B, MEGF6, MEI4, MELK, MERTK, METTL21A, METTL25, METTL4, MEX3B, MEX3C, MFAP2, MFHAS1, MFSD12, MGA, MGST3, MIA3, MICAL1, MICAL2, MIGA1, MIIP, MILR1, MINAR2, MINDY4, MIS18BP1, MKKS, MKLN1, MKNK2, MLLT3, MLLT6, MMAA, MMP28, MMRN1, MMRN2, MMS22L, MMUT, MN1, MNDA, MNMIP1, MNT, MOCOS, MOCS2, MOK, MORC4, MPDZ, MPEG1, MPI, MPND, MPP3, MPV17, MRAP2, MRC1, MRC2, MRE11, MRM1, MROH5, MRPL19, MRPL21, MRPL28, MRPL33, MRPL55, MRPS23, MRPS28, MRPS30, MS4A2, MS4A7, MSH3, MSH6, MSR1, MSRA, MST1, MST1R, MT-ATP6, MTERF1, MTERF2, MTIF2, MTMR14, MTPAP, MTR, MTRF1L, MTURN, MUS81, MXD1, MXD4, MXRA5, MYBL1, MYBL2, MYBPC1, MYBPHL, MYEF2, MYG1, MYH10, MYH13, MYH2, MYH4, MYLK3, MYO1D, MYO1F, MYO5A, MYO5B, MYO9A, MYOM3, MYOZ2, MYPOP, N4BP2, NAA16, NAA25, NAB2, NADSYN1, NAPRT, NASP, NAT10, NAXD, NBAS, NBEAL1, NBEAL2, NCF2, NCF4, NCOA3, NCOA7, NDUFA10, NDUFS1, NDUFS3, NEIL2, NEK11, NEK9, NEURL1B, NFAM1, NFE2L2, NFX1, NGDN, NGF, NHSL1, NHSL2, NIPBL, NIT1, NLRC5, NLRP1, NME1, NMT2, NOA1, NOCT, NOD2, NOL8, NOP2, NOP9, NOS1AP, NOSIP, NOTCH1, NOTCH2, NOTCH4, NPAS1, NPAT, NPEPL1, NPHP4, NPPC, NPR2, NPR3, NPTX2, NR5A2, NRCAM, NRDE2, NRIP1, NRP2, NRROS, NSD1, NT5M, NTAN1, NTN1, NUCB2, NUDCD1, NUDCD2, NUDT19, NUDT9, NUFIP2, NUMA1, NUMBL, NUP214, OAS3, OASL, OBSCN, OBSL1, ODF2L, OGT, OLFML2B, OPN3, OSBPL5, OSBPL8, OSMR, OSTM1, OTULIN, OXA1L, OXR1, P2RX7, P2RY12, P3H4, P4HA1, PABIR1, PABPC5, PABPN1, PACS1, PACS2, PAK3, PAK4, PALB2, PALLD, PALM2AKAP2, PANK2, PANX1, PAPOLG, PAPSS1, PARP1, PARP14, PARP15, PARP2, PARP4, PARP9, PARVA, PARVG, PASK, PAX7, PBRM1, PBX4, PC, PCDH7, PCNT, PDCD11, PDE1A, PDE4DIP, PDE5A, PDE9A, PDGFRA, PDGFRB, PDLIM2, PDXP, PDZK1IP1, PEA15, PEAK1, PEBP4, PECR, PEX1, PEX11G, PEX12, PEX5, PFDN5, PGBD1, PGGHG, PGM2L1, PHACTR2, PHACTR4, PHC3, PHETA1, PHF19, PHF20, PHF21A, PHF7, PHKA2, PHKB, PHLDA1, PIDD1, PIGG, PIGN, PIGX, PIK3AP1, PIK3R5, PIMREG, PJA2, PKD1L1, PKD1L3, PKD2, PKD2L2, PKHD1L1, PLA2G4B, PLA2G4E, PLA2G6, PLA2R1, PLAC8, PLAU, PLCB3, PLCD3, PLCE1, PLCXD1, PLD1, PLD2, PLEC, PLEKHA3, PLEKHF1, PLEKHG1, PLEKHG4, PLEKHG6, PLIN2, PLIN4, PLK2, PLK3, PLLP, PLXDC1, PLXNA1, PLXNB3, PLXNC1, PML, PNKD, PNLDC1, PNMA8A, PNPT1, POFUT3, POLA1, POLE, POLG, POLI, POLR1F, POMC, POR, PPAT, PPBP, PPFIBP1, PPIC, PPIL6, PPIP5K1, PPIP5K2, PPL, PPP1R13L, PPP1R15B, PPP1R1B, PPP1R2, PPP1R26, PPP1R37, PPP3CC, PPP4R3B, PQBP1, PREX1, PRKD2, PRMT2IP, PRNP, PROB1, PROCA1, PROSER1, PRP4K, PRPF38B, PRPH, PRPSAP1, PRR11, PRR14L, PRR22, PRR5, PRR5L, PRRC2B, PRRC2C, PRSS12, PRSS22, PRSS54, PRUNE1, PRUNE2, PSAP, PSD3, PSEN2, PSMC2, PSMD6, PSTK, PTCH1, PTCH2, PTGDR, PTGIS, PTPDC1, PTPN13, PTPN14, PTPN21, PTPN4, PTPRA, PTPRB, PTPRC, PTPRF, PTPRJ, PTPRK, PTPRQ, PTS, PTX3, PUM3, PUS10, PUS7L, PVR, PWWP3B, PXDC1, PXDNL, PYGB, QNG1, QTMAN, R3HDM2, RAB11FIP1, RAB11FIP3, RAB11FIP5, RAB29, RAB37, RAB3IL1, RAB8B, RABEPK, RACGAP1, RAD18, RAD51AP1, RAD51B, RAD9A, RAI14, RANBP2, RAP1GAP2, RAP2A, RAPGEF1, RAPGEF3, RAPH1, RAPSN, RARRES2, RARS2, RASAL2, RASGRF2, RB1, RBM10, RBM12B, RC3H1, RCOR1, REC8, RECQL4, REEP2, RELB, RELL2, RESF1, REST, RETREG3, REV3L, REXO4, RFC1, RFC3, RFLNB, RFWD3, RFX1, RGS11, RGS12, RGS16, RGS18, RGS2, RGS22, RGS3, RGS9BP, RHPN1, RHPN2, RIC8A, RICTOR, RIF1, RIGI, RIN1, RIN2, RINL, RIPOR1, RIPOR3, RLF, RNASE4, RNASEL, RNF111, RNF125, RNF150, RNF213, RNF32, ROBO1, ROCK2, ROM1, RORA, ROS1, RPGR, RPGRIP1L, RPS19, RPS6KA1, RPS6KL1, RPUSD2, RPUSD4, RRBP1, RRM2B, RRN3, RRP1, RSF1, RSL1D1, RSPH3, RSRP1, RTF1, RTL1, RTN2, RTN4RL2, RUBCN, RUBCNL, RUFY1, RUFY2, RUFY3, RUSC1, RUSC2, RYR3, S100B, S100PBP, S1PR3, SAA1, SACK1C, SACS, SALL2, SAMD9L, SANBR, SAP25, SART3, SBNO1, SBNO2, SCAF1, SCAF4, SCAND3, SCCPDH, SCLT1, SCN4A, SCN7A, SCNN1A, SCRN3, SCUBE2, SDAD1, SDC2, SDHAF4, SDHB, SDR39U1, SDR42E1, SEC16A, SEC16B, SEC24D, SEC61A1, SECISBP2L, SEL1L3, SELE, SELENBP1, SELP, SELPLG, SEMA4A, SEMA4B, SEMA4D, SEMA4G, SEMA5B, SEMA6B, SEMA6C, SERINC4, SERPINA1, SERPINA3, SERPINE2, SERPING1, SERPINH1, SERPINI1, SERTAD4, SETDB1, SETX, SFI1, SFRP1, SFRP5, SGO1, SGO2, SGSH, SH2D3C, SH3BP1, SH3BP4, SH3RF3, SH3TC1, SH3TC2, SHCBP1, SHLD2, SHPRH, SHQ1, SHROOM4, SIGLEC1, SIGLEC15, SIRPB2, SIRT1, SIRT2, SIRT6, SIX5, SKA1, SKA3, SKIL, SLA, SLAMF9, SLC10A7, SLC11A1, SLC16A6, SLC18B1, SLC20A1, SLC22A3, SLC23A2, SLC25A16, SLC25A34, SLC25A4, SLC25A40, SLC27A6, SLC29A3, SLC2A11, SLC2A3, SLC2A9, SLC30A1, SLC30A9, SLC35D1, SLC35E2B, SLC35G2, SLC36A4, SLC38A4, SLC38A5, SLC38A6, SLC39A11, SLC41A2, SLC46A1, SLC46A2, SLC4A3, SLC4A4, SLC60A2, SLC6A9, SLC7A2, SLC7A5, SLC8B1, SLCO1C1, SLCO2B1, SLCO4A1, SLF1, SLIT3, SLITRK6, SMAD3, SMARCA1, SMARCD1, SMC3, SMC4, SMC5, SMCHD1, SMCR8, SMDT1, SMG7, SMNDC1, SMPD2, SMPDL3A, SMTN, SMTNL1, SMUG1, SNAP29, SNAPC4, SNRNP48, SNRPC, SNTA1, SNTB2, SNX10, SNX12, SNX18, SNX20, SOD1, SOD3, SORCS2, SORL1, SOWAHC, SOX17, SOX4, SOX8, SOX9, SP110, SP3, SPAG5, SPATA4, SPATA6, SPATA6L, SPATA7, SPC25, SPDL1, SPECC1L, SPG11, SPICE1, SPINT1, SPRY2, SPRYD4, SPTB, SPTBN5, SPTLC2, SRBD1, SREK1IP1, SRFBP1, SRI, SRP68, SRPRA, SSBP4, SSC5D, SSH1, SSH3, SSRP1, SSX2IP, ST7L, STAC, STARD5, STBD1, STIL, STK11IP, STK33, STKLD1, STON2, STS, STX10, STX2, SUCO, SUGCT, SUZ12, SV2A, SV2B, SWT1, SYBU, SYCP2, SYDE1, SYNE2, SYNE3, SYNJ1, SYNM, SYNPO2, SYT12, SYT7, SYTL1, SYTL3, TACC3, TAF1C, TAF3, TAF4, TAF4B, TAMALIN, TAOK1, TAOK3, TAP1, TASOR2, TBC1D1, TBC1D2, TBC1D31, TBC1D5, TBC1D8, TBC1D8B, TBCB, TBCD, TBCK, TBX3, TBXAS1, TCEA1, TCERG1, TCF20, TCHP, TCN2, TCOF1, TECRL, TELO2, TENM3, TENM4, TENT5A, TEP1, TEPSIN, TESPA1, TET2, TEX26, TFB2M, TFPI, TGFB1, TGFBR3, THADA, THAP1, THBS2, THEMIS2, THTPA, THUMPD2, THYN1, TIAM1, TIAM2, TIGD4, TJP2, TLCD1, TLDC2, TLR1, TLR4, TLR6, TLR8, TLR9, TMC4, TMCC2, TMCO4, TMED3, TMEFF2, TMEM102, TMEM132B, TMEM156, TMEM161B, TMEM165, TMEM168, TMEM176B, TMEM200A, TMEM200B, TMEM218, TMEM232, TMEM236, TMEM254, TMEM259, TMEM267, TMEM65, TMEM67, TMEM81, TMEM87B, TMTC2, TMTC4, TMX1, TNFRSF11A, TNFRSF19, TNFSF9, TNIP1, TNIP3, TNRC18, TNRC6A, TNRC6C, TNS2, TNS3, TNXB, TOB1, TOM1, TOP2A, TOP3B, TOPORS, TOR2A, TP53I3, TP53INP1, TP53RK, TPBG, TPR, TPX2, TRAF1, TRAF3IP3, TRAM1, TRANK1, TRAPPC11, TRAPPC8, TRDN, TREM2, TREML1, TRIM21, TRIM22, TRIM25, TRIM3, TRIM34, TRIM4, TRIM41, TRIM44, TRIM46, TRIM47, TRIO, TRIOBP, TRIP11, TRMT9B, TROAP, TRPM6, TRPM7, TRPT1, TRPV2, TRUB2, TSC22D2, TSC22D4, TSGA10, TSHZ2, TSHZ3, TSLIG3A, TSPAN4, TSPOAP1, TSPYL1, TSPYL4, TTC13, TTC21A, TTC3, TTC7A, TTI2, TTLL11, TTLL12, TTLL13, TTLL5, TTLL8, TTN, TUBB2A, TUBGCP5, TULP3, TUSC3, TUT4, TUT7, TXN2, UBA2, UBA6, UBE2N, UBR1, UBR4, UBR5, UBXN11, UCK1, UCP3, UFSP2, UGCG, UGGT2, ULK3, ULK4, UNC119B, UNC13D, UPF2, UPF3A, UPF3B, UQCC3, URB1, USP10, USP24, USP3, USP31, USP36, USP39, USP42, USP45, USP48, USP53, USP54, USP6NL, UST, UTRN, UTS2R, VCAN, VCL, VGLL3, VPS13A, VPS13B, VPS13C, VPS13D, VPS26A, VPS51, VSIG10, VSIG10L, VWA2, VWA5B2, VWCE, VWDE, WASHC1, WASHC4, WASHC5, WDCP, WDHD1, WDR17, WDR19, WDR25, WDR27, WDR41, WDR81, WDR86, WDR89, WFS1, WIF1, WNK3, WNK4, WWC3, XDH, XIRP2, XRN1, XRRA1, XXYLT1, XYLB, XYLT2, YBX3, YEATS4, YIPF7, YLPM1, YOD1, YRDC, ZBED4, ZBED8, ZBTB22, ZBTB25, ZBTB43, ZBTB47, ZBTB7A, ZC2HC1B, ZC3H12A, ZC3H13, ZC3H4, ZC3H6, ZC3HAV1, ZCCHC14, ZDBF2, ZDHHC14, ZDHHC8, ZFAND4, ZFAT, ZFHX2, ZFHX3, ZFHX4, ZFPM2, ZFTA, ZFYVE16, ZFYVE26, ZFYVE27, ZKSCAN1, ZKSCAN2, ZKSCAN8, ZMYM4, ZMYM6, ZMYND8, ZNF10, ZNF2, ZNF215, ZNF235, ZNF239, ZNF280B, ZNF292, ZNF3, ZNF311, ZNF317, ZNF335, ZNF34, ZNF35, ZNF385B, ZNF385C, ZNF407, ZNF414, ZNF425, ZNF438, ZNF451, ZNF461, ZNF470, ZNF473, ZNF483, ZNF496, ZNF502, ZNF503, ZNF510, ZNF517, ZNF518A, ZNF518B, ZNF532, ZNF556, ZNF582, ZNF584, ZNF592, ZNF593, ZNF606, ZNF613, ZNF630, ZNF655, ZNF683, ZNF711, ZNF782, ZNF789, ZNF81, ZNF830, ZNF839, ZNF862, ZNHIT6, ZRANB2, ZSCAN12, ZSCAN21, ZSCAN23, ZSWIM1, ZSWIM4, ZSWIM9, ZUP1, ZWILCH, ZYG11B, ZYX

Column: pone.0194485.s003.xlsx-nonsynonmous-HGNC_ID
Genes (403): A2M, A4GALT, ABCA9, ACHE, ACSM3, ADAMTS15, ADGRD1, ADRB2, AGBL1, AHI1, ALDH3B1, AMDHD1, ANKRD42, ARF5, ARHGEF4, ARID1B, ARMH1, ARMH2, ARMH4, ARVCF, ASMTL, ATP10A, ATP10D, ATP8B4, B3GNT9, BARD1, BBS12, BCAR3, BCAS1, BTBD2, C10orf105, C11orf52, C16orf46, C16orf54, C18orf54, C19orf38, C19orf44, C2CD2, C2orf68, C4orf36, C7orf57, C9orf43, CABCOCO1, CAD, CAPNS1, CARD8, CARS2, CBX4, CC2D2A, CCDC149, CCDC17, CCDC34, CCDC39, CCDC62, CD1D, CD248, CD300LB, CD8B, CD93, CD99, CDK6, CEBPB, CEP131, CEP15, CEP170B, CFAP126, CFAP410, CFAP418, CFAP96, CHCT1, CHD1L, CHLSN, CLASRP, CLDN15, CLEC2B, CLEC4E, COL18A1, COL27A1, COL6A6, COP1, COX11, CPAP, CPED1, CROCC, CROCC2, CRTC3, CSKMT, CSPG4, CXCL12, CYB561D1, CYB5R2, CYBC1, CYP27C1, CYP2S1, CYSLTR2, CYTH3, CYTIP, DDI2, DDX54, DDX60, DGCR8, DIDO1, DIPK2B, DLEC1, DLG4, DNAAF1, DNAAF2, DNAI7, DNAJC18, DNAL1, DNPH1, DOK7, DPY19L3, DPY19L4, DRC10, DTNB, DUSP1, DUSP4, EFCAB8, EGFR, EGR1, EMB, ENDOU, ENPP5, ENTR1, EPS15, ERBB3, ERCC6L2, EVI5, FAAH, FAM110A, FAM53A, FBRSL1, FEM1C, FGG, FIRRM, FMNL2, FOLR2, FOXK2, GAREM1, GAS2L2, GBP5, GCNT7, GDPD1, GFRA4, GJA9, GOPC, GPR153, GPRASP1, GREB1L, H1-2, HACD3, HAPSTR1, HASPIN, HDAC2, HIVEP1, HIVEP3, HLTF, HMCN2, HOXA2, HOXA7, HSPA14, HSPB7, ICAM2, ID4, IER5, IFIT1, INF2, IPO11, IQCJ-SCHIP1, IRF2BP2, IRGC, ISLR2, ITGA9, JHY, KCTD17, KLF4, L3MBTL1, LBH, LCORL, LCTL, LDLRAD2, LIPG, LNX1, LRP12, LRRC17, LRRC32, LRRC39, LRRC75B, MACF1, MACROD1, MAML3, MAMLD1, MANSC4, MAP3K20, MAPK8IP1, MAZ, MCC, MCF2L2, MCOLN3, MEGF6, MELK, METTL21A, MFHAS1, MICAL1, MICAL2, MINAR2, MKKS, MMAA, MN1, MNDA, MPI, MPV17, MRPL21, MRPL55, MS4A7, MST1, MTPAP, MTRF1L, MTURN, MYEF2, MYG1, NAA16, NAA25, NAXD, NBAS, NBEAL2, NCOA3, NDUFA10, NDUFS1, NEK11, NEURL1B, NGF, NIT1, NMT2, NOL8, NOS1AP, NOSIP, NOTCH2, NPAT, NPR3, NRROS, NTAN1, OBSCN, OBSL1, OGT, OLFML2B, OSBPL5, P3H4, PABPC5, PAK3, PAK4, PANK2, PAPOLG, PARP1, PARP14, PARP15, PARP2, PARP9, PARVA, PAX7, PC, PCDH7, PCNT, PDE4DIP, PEX1, PGBD1, PHC3, PHETA1, PHF19, PLAU, PLCB3, PLEKHA3, PML, PNMA8A, POLR1F, PPP4R3B, PRMT2IP, PSD3, PSMD6, PTCH1, PVR, PYGB, QNG1, R3HDM2, RAB11FIP1, RAB11FIP3, RAD51B, RANBP2, RAPH1, RECQL4, RIPOR1, ROCK2, RPS19, RRM2B, RRN3, RSRP1, RTN2, RTN4RL2, S100B, SALL2, SAMD9L, SAP25, SART3, SCAF4, SCCPDH, SCLT1, SDC2, SDHAF4, SEL1L3, SEMA4D, SERINC4, SERPINA3, SERPING1, SHPRH, SIRPB2, SIRT2, SIX5, SLC25A4, SLC25A40, SLC2A11, SLC35E2B, SLC38A5, SLC39A11, SLC60A2, SMCR8, SNTA1, SNX12, SOX4, SP3, SPAG5, SRPRA, SSC5D, STBD1, STS, STX2, STYXL2, SUGCT, SYNM, SYTL1, TACC3, TAF4, TAMALIN, TBCB, TENM4, TGFBR3, THYN1, TIAM1, TIAM2, TLR6, TLR8, TMEM102, TMEM254, TNS3, TOB1, TOP2A, TOP3B, TPR, TREML1, TRIM22, TRIM47, TRIP11, TSPAN4, TSPYL1, TTLL13, TTN, TUBB2A, TUSC3, UCK1, UFSP2, URB1, USP31, USP36, USP42, USP45, WASHC1, WDR27, WNK3, WNK4, XXYLT1, ZBTB43, ZFAND4, ZFTA, ZKSCAN1, ZKSCAN8, ZNF10, ZNF2, ZNF215, ZNF3, ZNF311, ZNF385C, ZNF407, ZNF414, ZNF470, ZNF473, ZNF502, ZNF593, ZNF613, ZNF862, ZSCAN12, ZSCAN21, ZSCAN23, ZYX

Column: pone.0194485.s003.xlsx-Included_in_Top10_lists-Unnamed_6
Genes (10): ADAMDEC1, ARHGAP36, F5, FGG, IL6, MAP1LC3C, NPPC, SMPDL3A, TREM2, TRIM22

Column: pone.0194485.s001.xls-all_fast_v_slow-hgnc_symbol
Caption: inflammation and regeneration. Top 10 DEGs, log2 fold changes, and q-values are listed in **S1 Table**  Top 10 DEGs with associated log2 fold changes and q-values.(XLS)  Click here for additional data file
Genes (13): C18orf63, CCL24, CHMP4C, EEF1A1, GAPDH, GPN1, KLHL33, LGI1, OGDH, PPIA, PPP2R3B, TAFA4, TNMD

Column: pone.0194485.s001.xls-all_fast_v_control-hgnc_symbol
Genes (18): APOC1, CA8, CHI3L1, DNAH5, F5, HCN1, LGI1, MAP1LC3C, MAPK4, MIOX, MT1X, MYH3, NTMT2, PRR32, RNF128, SFRP2, SPP1, TREM2

Column: pone.0194485.s001.xls-all_slow_v_control-hgnc_symbol
Genes (19): APOC1, C2orf72, CA8, CDH7, CES1, DNAH5, F5, FGG, LRRC30, MAP1LC3C, MIOX, MYH3, NTMT2, RNF128, SFRP2, SLC25A48, SMPDL3A, SPP1, ZNF804A

Column: pone.0194485.s001.xls-T1_fast_vs_slow-hgnc_symbol
Genes (5): ADAMDEC1, PPIA, PTPRT, STK32C, TRIM22

Column: pone.0194485.s001.xls-T1_fast_v_control-hgnc_symbol
Genes (19): ACTC1, CES1, CHI3L1, CHRNG, DNAH5, GPNMB, MAP1LC3C, MAPK4, MIOX, MSTN, MYBPC2, MYH3, PFKFB1, RNF128, SFRP2, SLC25A48, SMPDL3A, TMEM233, TNNT2

Column: pone.0194485.s001.xls-T1_slow_vs_control-hgnc_symbol
Genes (17): ACTC1, APOC1, CES1, DNAH5, LRRC30, MAP1LC3C, MIOX, MYBPC2, MYH3, MYL4, NTMT2, PFKFB1, RNF128, SFRP2, SMPDL3A, TMEM233, TNNT2

Column: pone.0194485.s001.xls-T2_fast_vs_control-hgnc_symbol
Genes (19): APOC1, CA8, CHI3L1, CHRNG, HCN1, LGI1, MAPK4, MIOX, MT1X, MYH3, MYL4, POSTN, PRR32, RNF128, SFRP2, SPOCD1, TREM2, UTS2B, ZNF750

Column: pone.0194485.s001.xls-T2_fast_vs_slow-hgnc_symbol
Genes (12): CHMP4C, EEF1A1, GAPDH, GPN1, IL6, KLHL33, LDHB, LGI1, NPPC, PPIA, RNASE6, RPS4X

Column: pone.0194485.s001.xls-T2_slow_vs_control-hgnc_symbol
Genes (20): APOC1, ARHGAP36, CA8, CCL23, CES1, GSTA2, HCN1, MAP1LC3C, MAPK4, MIOX, MYH3, MYL4, POSTN, PRR32, RNF128, SFRP2, SLC25A48, SPOCD1, TCEAL7, TMEM266
